Paper: PMC8665617
Source: Rummagene, which extracts columns of genes from supplementary tables. Genes are given as human symbols even where the study used another organism, and not in the table's order.

Column: 13148_2021_Article_1204.nxml--Gene
Caption: the occurrence of clinical events. Details of these CpG sites are given in Table **4**  CpG-sites with genome-wide significant association (p < 10–6) with change in aortic diameter or aortic eventsDSCAMKCNQ2DMGDHLSAMPSEMA3APRRX2MEF2DTNS1SEC24DLOC100506HHIPL1
Genes (10): DMGDH, DSCAM, HHIPL1, KCNQ2, LSAMP, MEF2D, PRRX2, SEC24D, SEMA3A, TNS1
